Paper: PMC7924221
Gene lists read by software from the paper's tables and supplementary files (Rummagene). Names were converted to human gene symbols, whatever the organism studied; row order is not kept.

Column: Data_Sheet_3.CSV--Unnamed_0; Data_Sheet_3.CSV--name
Caption: microarray and found 1,559 DEGs, including 492 upregulated and 1,067 downregulated DEGs (Figures 2E,F, **Supplementary Table 3**)  1559 DEGs were obtained GSE103465 microarray by the limma package in RStudio software. DEGs differently expressed genes  Click here for additional data file
Genes (1379): AAGAB, AASDHPPT, ABCA10, ABCC5, ABCF3, ABHD13, ABHD16A, ACAT1, ACBD5, ACLY, ACOT9, ACOX3, ACOXL, ACSL1, ACTA2, ACTB, ACTL6A, ACTL8, ACTN1, ACTN4, ACTR2, ACTR3, ACTR5, ADAM33, ADAMTS15, ADAMTS20, ADAMTS6, ADAMTS9, ADCY3, ADCY9, ADPGK, ADRB1, AFAP1, AFAP1L2, AFF1, AGA, AGPAT5, AGPS, AHCTF1, AIMP1, AIPL1, AKAP13, AKAP17A, AKAP8, AKNAD1, AKT1, ALAS2, ALDH9A1, ALDOA, ALG13, ALG2, ALG5, ALOXE3, AMMECR1, ANAPC10, ANAPC5, ANKIB1, ANKLE2, ANKRD10, ANKRD13A, ANKRD2, ANKRD36, ANKRD49, ANO4, ANXA11, ANXA5, ANXA6, AOPEP, AP1AR, AP3D1, APMAP, APOL5, APOLD1, APPBP2, AQP1, ARF3, ARF4, ARFGEF2, ARHGAP18, ARHGDIB, ARHGEF7, ARMC3, ARMC6, ARMH3, ARPC5, ARPC5L, ART5, ASAP3, ASNS, ASS1, ASXL1, ATAD2B, ATOH1, ATP13A3, ATP2A2, ATP2B4, ATP4A, ATP6V0B, ATP6V1B2, ATP6V1C2, B3GAT2, B4GALNT1, BACE1, BAG2, BAG3, BARD1, BBOF1, BCAN, BCAP29, BCL6, BDH2, BDP1, BEND5, BFAR, BLCAP, BNC1, BOD1L1, BRCA1, BTBD1, BTBD6, BTN2A2, BTN3A2, BUB1, BUD23, BYSL, BZW1, C11orf21, C11orf96, C12orf42, C16orf82, C19orf38, C1RL, C1orf174, C1orf198, C1orf52, C20orf96, C2CD5, C3, C6orf136, C6orf89, C8orf76, CA10, CA3, CACNA1D, CACNA1S, CACTIN, CALML3, CAP1, CAPN2, CAPRIN2, CASP4, CAV2, CBS, CCAR2, CCDC102B, CCDC112, CCDC150, CCDC163, CCDC181, CCDC186, CCDC30, CCDC34, CCDC71, CCNE1, CCNH, CCNJ, CCNL2, CCNQ, CCR7, CCT8, CD151, CD248, CD2AP, CD55, CD59, CD93, CD99, CDC37, CDC42EP3, CDC5L, CDC73, CDH13, CDK11A, CDK5RAP1, CDK5RAP3, CDRT4, CDS2, CEBPD, CELF1, CELF2, CEP104, CEP128, CEP164, CEP170, CEP295, CEP350, CEP43, CEP44, CEP83, CEP85L, CEP95, CFAP210, CFAP44, CFL1, CFL2, CFLAR, CHCHD4, CHD1, CHKA, CHMP1A, CHMP5, CHRD, CHST2, CHSY1, CHTOP, CIAO2A, CIAO2B, CIRSR, CKAP4, CLCN3, CLIC4, CLNK, CMC2, CMTM7, CNEP1R1, CNGB1, CNOT9, CNTROB, COA6, COG7, COL4A5, COMT, COQ10B, CORO1C, COTL1, COX20, COX5B, COX7A2, COX7B, CPAMD8, CPNE9, CPSF2, CPT1A, CRELD2, CRIPTO3, CRLF3, CRLS1, CRNN, CSF3R, CSPG4, CSRNP2, CTNND2, CTTN, CUL4A, CWC27, CWF19L2, CXCL14, CXXC1, CYB5R4, CYCS, CYP2R1, CYP3A4, DAZAP1, DBNDD1, DBP, DCAF12, DCTD, DDX21, DDX3X, DDX41, DDX59, DEF8, DEFB1, DEGS1, DENND4B, DEPTOR, DESI1, DGCR2, DHRS3, DHX16, DHX36, DIMT1, DISP1, DKC1, DKKL1, DLK1, DMTF1, DNAI3, DNAJC24, DNALI1, DNASE2B, DNM1L, DNMT1, DNPEP, DOCK1, DPAGT1, DPH7, DPP8, DRAM1, DRC4, DSN1, DTD2, DUSP1, DUSP12, DUSP2, DUSP6, DYNC2I1, DYNLL2, DZANK1, EBF1, EDNRB, EEA1, EED, EEF2K, EFEMP1, EHBP1, EHD1, EHF, EIF1AD, EIF1AX, EIF2AK1, EIF2AK3, EIF2B3, EIF2B4, EIF4A1, EIF4E3, EIF5B, ELF4, ELMO2, EMILIN1, EMILIN2, ENPEP, ENTPD4, EPGN, ERBB3, ERH, ERI1, ERMP1, ESCO1, ESF1, ESYT1, ESYT2, ETFA, ETS1, ETV7, EWSR1, EXOC1, EXOC5, EXOG, EXOSC7, EXOSC8, FAHD1, FAM120A, FAM133A, FAM135A, FAM149A, FAM193A, FAM20B, FAM234A, FAM50A, FAM76B, FASTKD1, FBLN5, FBXL12, FBXO16, FBXO2, FBXO4, FBXO5, FBXO9, FCHO2, FERMT1, FERMT2, FES, FGFR1OP2, FHDC1, FHL2, FIBCD1, FILIP1L, FIP1L1, FKBP11, FLAD1, FLNA, FLNB, FLT4, FNBP4, FNDC3B, FOXA1, FOXN2, FRMD3, FSAF1, FTSJ1, FTSJ3, FUNDC1, FUS, FUT6, G0S2, GABBR2, GABPB1, GABRR2, GAL3ST4, GARIN6, GAS1, GATAD2A, GATM, GBP7, GCA, GCH1, GDF11, GDNF, GEMIN7, GHRH, GIN1, GJB3, GLB1, GLCCI1, GLDN, GLMN, GLP2R, GLRX, GLS, GMPPA, GNA12, GNB4, GNG12, GNL3L, GNPAT, GNPNAT1, GNS, GOLGA8A, GOLIM4, GON4L, GON7, GOPC, GORAB, GP6, GPAT4, GPCPD1, GPD1L, GPD2, GPI, GPN2, GPN3, GPR151, GPR50, GPR75, GRAMD2B, GRPEL1, GRXCR2, GSTK1, GTF2A2, GTF3C2, GTF3C6, GTPBP2, GTPBP3, GUCY1B1, H1-7, HAND2, HARS2, HAUS1, HAUS5, HEATR1, HECTD2, HES6, HEYL, HIF1A, HK1, HKDC1, HLA-F, HMX3, HNRNPF, HNRNPLL, HOXA6, HOXB3, HOXD3, HOXD4, HSBP1L1, HSDL2, HSPA13, HSPB1, HSPE1, HSPH1, HTR1B, HYCC1, HYOU1, ICAM1, ICE2, ID2, IDH3A, IER2, IER3, IFFO1, IFI27, IFIH1, IFITM2, IFT43, IFT80, IFT81, IGF1R, IGF2R, IGSF11, IL13RA1, IL16, IL17RD, IL4I1, IL9R, ILF3, ILRUN, IMP3, INHA, INIP, INPP4A, INSR, INTS10, INTS12, INTS6, IPO9, IRAK1BP1, IRF2, IRF2BPL, IRF9, ITGAE, ITGB1, ITGB1BP1, ITPA, IWS1, JAK2, JPT1, KANK1, KANSL2, KBTBD3, KCNH4, KCNIP1, KCNK1, KCNMB2, KCNT1, KCTD10, KDM4A, KHDC4, KIAA0040, KIAA1143, KIF1B, KIF3A, KIFBP, KIN, KIR2DL1, KLC1, KLHL31, KLHL8, KLK3, KLRC1, KLRK1, KMT5B, KNOP1, KNTC1, KPNA5, KRAS, KRCC1, KTI12, LACTB, LAMA4, LAMA5, LAMC1, LANCL3, LARP1, LARP7, LASP1, LATS2, LAX1, LBR, LDLR, LGR5, LHFPL7, LIF, LIMA1, LIMK2, LLGL2, LMAN1, LMCD1, LMOD1, LMTK3, LNX1, LOC728392, LONRF1, LOXL3, LPCAT1, LPCAT3, LPGAT1, LPIN3, LPXN, LRP6, LRRC17, LRRC26, LRRC40, LRRC8A, LRRK1, LRRTM4, LRSAM1, LSM10, LSM11, LTBP3, LTBR, LTN1, LUC7L2, LUC7L3, LY6G6C, LYPLA2, LYPLAL1, LYRM1, LYRM2, MAD2L1, MAF, MAFK, MAGEA4, MAGOHB, MAK16, MALSU1, MAML2, MAP2K1, MAP3K14, MAP3K4, MAP3K5, MAP3K6, MAP9, MAPDA, MAPKAPK5, MARK3, MARVELD2, MASTL, MAT2A, MATCAP1, MAU2, MBD3L5, MBNL2, MCM3AP, MCM4, MCMBP, MCTS1, MCUB, MDM4, MED13L, MED20, MED4, MEF2A, MEN1, METTL15, METTL17, METTL23, METTL3, METTL5, MFSD1, MFSD2A, MGP, MICALL1, MICU2, MIDN, MIF, MINDY3, MINDY4, MITD1, MLPH, MLXIP, MMD, MMP14, MMUT, MOB4, MON2, MORF4L2, MOSPD1, MOSPD2, MPHOSPH6, MPV17, MRPL18, MRPL50, MRPS10, MRPS30, MSANTD4, MSN, MSRB3, MTCH2, MTERF3, MTHFD1, MTHFD1L, MTHFS, MTIF3, MTMR1, MTPAP, MVB12A, MX2, MYCN, MYH9, MYL12A, MYL12B, MYL2, MYL6, MYLK, MYO10, MYO1E, MYOM3, MYORG, MYSM1, NAE1, NAMPT, NANS, NAP1L5, NARS1, NAT8, NAV2, NAV3, NBPF8, NCAPD3, NCKAP1, NCSTN, NDC80, NDEL1, NDRG4, NDUFA1, NDUFA9, NDUFAF5, NDUFAF6, NDUFAF7, NDUFB1, NDUFB3, NDUFB6, NDUFS5, NECAB2, NECAP2, NECTIN3, NEDD1, NEDD9, NEK11, NEK4, NEK6, NELFE, NFAT5, NFATC2IP, NFATC3, NFKBIZ, NFS1, NIBAN2, NID2, NIPA2, NIPAL2, NISCH, NIT2, NKAPL, NKIRAS1, NKX3-1, NKX3-2, NKX6-2, NLGN4Y, NLN, NLRC5, NNMT, NNT, NOBOX, NOL4L, NOL8, NOM1, NOP16, NOP2, NPAT, NPB, NPHP3, NPPC, NRK, NSL1, NSMAF, NSUN2, NSUN6, NTN4, NUDCD3, NUDT15, NUDT9, NUFIP2, NUMA1, NUP107, NUP155, NUP188, NUP42, NUP50, NUP85, NUP93, NUPR1, NUS1, NUTF2, NXF1, NXNL2, NXT1, OAZ1, ODC1, ODR4, OGFOD1, OPHN1, OR2B6, OR2T2, OR51B6, OR6M1, ORMDL1, OSBPL11, OSBPL9, OSGEP, OSTM1, OTUD4, OXSM, P3H2, PABPN1L, PACRGL, PAEP, PAK5, PALS1, PAN2, PAN3, PAPSS2, PARD3, PARN, PARP6, PAWR, PAX8, PAXBP1, PBX1, PCDH9, PCDHA4, PCDHA5, PCDHB2, PCGF3, PCNA, PCNX4, PCOLCE, PCSK2, PCSK7, PCYT1B, PDCD5, PDE4DIP, PERM1, PEX11B, PFAS, PFDN2, PFKFB3, PGAM1, PGC, PGS1, PHACTR3, PHEX, PHF11, PHF12, PHF2, PHF6, PHLDB2, PICALM, PIEZO1, PIGP, PIGR, PIK3CD, PIK3R1, PIM3, PIP5KL1, PITRM1, PKDCC, PKNOX1, PLA2R1, PLAT, PLAU, PLCG2, PLEK, PLEKHD1, PLEKHH2, PLEKHM1, PLS3, PLSCR1, PNO1, PNPT1, POC1B, PODXL, POGZ, POLB, POLH, POLI, POLR2G, POM121, POMZP3, POP5, PPA2, PPCS, PPIA, PPIP5K2, PPM1B, PPP1R12A, PPP1R14B, PPP1R2, PPP1R21, PPP4R2, PRCD, PRDM1, PRDM9, PRDX3, PREP, PRICKLE2, PRM3, PROX2, PRPF18, PRPF38B, PRPF39, PRR13, PRSS12, PRTG, PSMA3, PSMB1, PSMC4, PSMD11, PSMD12, PSMD6, PSME2, PSME3, PSME4, PSPC1, PTGS2, PTPN12, PTPRK, PTPRM, PUS7, PWP2, PXDN, PXK, PXYLP1, PYCR2, PYGL, RAB10, RAB11B, RAB11FIP2, RAB23, RAB5A, RAB5IF, RAB8B, RABGGTB, RABL6, RAD52, RALGAPA2, RANBP17, RANBP6, RAP1B, RAP2A, RAP2B, RAP2C, RAPH1, RASA4, RASSF1, RBBP5, RBM14, RBM18, RBM25, RBM27, RBM3, RBM39, RBM6, RBMS1, RCCD1, RCOR1, RDH8, RELN, RER1, RETN, RFC1, RFC3, RFC4, RFFL, RFTN1, RFX2, RFX5, RGL3, RHEB, RHEX, RHOBTB1, RIC1, RIMOC1, RIOX1, RMC1, RNASEH1, RNF212, RNF213, RNH1, RNPC3, ROMO1, RP2, RPAP1, RPH3AL, RPL22L1, RPL7L1, RPRD1B, RPS4Y1, RPS6KB1, RRAGA, RREB1, RRM2B, RRP8, RSAD1, RSBN1, RSF1, RSRC2, RSRP1, RTN3, RTN4, RUBCNL, RUFY3, RUNDC1, S100A16, SAFB2, SAR1B, SBF2, SCAF4, SCLT1, SDC3, SDE2, SDF2L1, SDF4, SDR9C7, SEC22A, SEC22B, SEC61A1, SEC61B, SEC61G, SECISBP2L, SELENOK, SELENOT, SENP1, SERTAD3, SESN2, SETD2, SETD5, SETDB1, SETX, SEZ6, SF1, SF3B5, SGK3, SGTB, SH3KBP1, SH3PXD2B, SHBG, SHC1, SHISA2, SHOC2, SHOX2, SIKE1, SIMC1, SIPA1L2, SIRAL2, SIVA1, SKIC8, SLC10A4, SLC12A7, SLC20A1, SLC22A11, SLC22A6, SLC25A22, SLC25A36, SLC25A39, SLC26A2, SLC35A1, SLC35E3, SLC35H1, SLC36A2, SLC38A10, SLC39A9, SLC48A1, SLC4A7, SLC5A12, SLC5A6, SLC6A11, SLC7A8, SLC8A1, SLF1, SLFN11, SLIRP, SMAD2, SMAD6, SMARCAD1, SMC3, SMC5, SMNDC1, SNAP23, SNRNP35, SNRNP70, SNRPF, SNX10, SNX14, SNX4, SNX6, SOS1, SOX5, SP100, SP9, SPACA4, SPATA31F1, SPCS3, SPIDR, SPOCK1, SPON2, SPRED1, SPTLC1, SPTSSA, SRARP, SREBF1, SRP19, SRRT, SRSF1, SRSF10, SRSF2, SRSF5, SRSF7, SRSF8, SS18, SS18L1, SSR1, SSR3, SSR4, ST3GAL1, STAC3, STARD3NL, STAT2, STAT6, STIL, STK17B, STK36, STPG4, STS, STX12, STX16, STX2, STYX, SUCLG1, SUGP2, SULT1C4, SUN1, SUZ12, SYT8, TADA2A, TAF1D, TAGLN, TAMM41, TANC1, TAP1, TAP2, TAS2R5, TAX1BP1, TBC1D16, TBC1D19, TBC1D8, TBCB, TBP, TBX3, TCEAL1, TCHP, TCL1B, TDG, TEKT4, TEKTIP1, TEKTL1, TENT2, TENT4B, TESMIN, TEX13A, TEX44, TFAP2A, TFB2M, TGFBR1, TGM2, TGS1, THADA, THBS2, THEM6, THY1, TIA1, TIAM1, TIGAR, TIMM23, TIMP1, TLNRD1, TM2D3, TMCC2, TMED9, TMEM126B, TMEM145, TMEM147, TMEM14B, TMEM168, TMEM176A, TMEM178A, TMEM234, TMEM39A, TMEM39B, TMEM43, TMEM45A, TMEM70, TMPO, TMPRSS13, TMTC3, TMX3, TNFAIP2, TNFRSF10B, TNKS2, TNNT3, TOP1, TOPORS, TOR1A, TOR2A, TP53I3, TP53TG5, TPM1, TPM4, TPMT, TPSD1, TRA2B, TRADD, TRAF4, TRAF5, TRAPPC12, TRAPPC13, TRAPPC4, TRAPPC8, TRIB1, TRIM13, TRIM22, TRIM23, TRIM34, TRIM4, TRIM5, TRIM51, TRIML1, TRIP4, TRIT1, TRMT1L, TRMT5, TRMT61B, TRMT9B, TRNT1, TRPC1, TRRAP, TSFM, TSHZ1, TSHZ2, TSLIG2, TSLIG3A, TSNAX, TSPAN14, TTC17, TTC39A, TTC39C, TTC8, TTF2, TTPAL, TUB, TUBA1A, TUBA1B, TUBA1C, TUBB, TUBB2A, TUBB3, TUBB4B, TUBB6, TUBE1, TUBG1, TUBGCP2, TUBGCP3, TUT7, TWF1, TWIST2, TXNDC15, U2AF2, U2SURP, UBA1, UBA2, UBA6, UBE2K, UBE2W, UBN2, UBQLN4, UBR4, UCHL3, UCK2, UFD1, UGCG, UGDH, UMPS, UQCRQ, URM1, USH1C, USP1, USP19, USP20, USP24, USP40, USP42, UTP6, VBP1, VCAM1, VCAN, VCL, VCPKMT, VDAC1, VEGFA, VPS16, VPS26C, VPS29, VPS37B, VPS53, WDFY3, WDR11, WDR12, WDR19, WDR3, WDR59, WDR73, WFS1, WIPI1, WIPI2, WNK4, WSB1, WSB2, XIRP2, YPEL2, YTHDC2, YTHDF3, YWHAE, YWHAG, YWHAH, YWHAZ, ZBED5, ZBTB1, ZBTB24, ZC3H14, ZC3H4, ZC3H7A, ZC3HAV1L, ZCCHC10, ZCCHC17, ZCCHC7, ZCCHC9, ZDHHC7, ZFAND2A, ZFP36, ZFP36L1, ZFYVE16, ZKSCAN7, ZNF117, ZNF140, ZNF197, ZNF207, ZNF226, ZNF23, ZNF280D, ZNF281, ZNF287, ZNF354A, ZNF385A, ZNF398, ZNF44, ZNF480, ZNF497, ZNF512B, ZNF557, ZNF558, ZNF592, ZNF599, ZNF609, ZNF624, ZNF655, ZNF711, ZNF75A, ZNF764, ZNF768, ZNF776, ZNF808, ZNF83, ZNF883, ZNF92, ZNRD2, ZRANB2, ZSCAN9, ZZZ3

Column: Data_Sheet_4.CSV--Unnamed_0; Data_Sheet_4.CSV--name
Caption: predicted 562 miRNA target genes with 1,559 DEGs yielded 56 overlapping mRNAs (Figure 3B, **Supplementary Table 4**)  56 overlapping mRNAs were obtained by Venn diagram in RStudio software  Click here for additional data file
Genes (56): AGPS, AMMECR1, BZW1, CEP43, CFL2, CHSY1, CORO1C, CPT1A, CRLF3, DUSP6, ETS1, FNDC3B, GNL3L, HOXB3, IFT80, ITGB1, ITPA, JAK2, KCTD10, LPCAT1, LRRC8A, MDM4, MIDN, MYH9, NCKAP1, NLN, NUFIP2, NUS1, PALS1, PAPSS2, PIM3, PNO1, POC1B, PODXL, PPP1R2, RAP2C, RER1, RPAP1, SENP1, SESN2, SH3KBP1, SHOC2, SLC26A2, SPRED1, TGM2, TMTC3, TPM4, TRIB1, TRIM4, TSHZ1, TUBG1, UBN2, YWHAZ, ZNF117, ZNF557, ZRANB2

Column: fgene-11-627459.nxml--Name
Caption: the degree, betweenness centrality, and closeness centrality algorithms in cytoHubba plug-in are listed in **Table 1**  The top five genes obtained by the degree, betweenness centrality, and closeness centrality algorithms in cytoHubba plug-inYWHAZJAK2MYH9RAP2CCFL2
Genes (5): DUSP6, JAK2, MYH9, RAP2C, YWHAZ

Column: fgene-11-627459.nxml--Name_1
Genes (5): JAK2, MYH9, NUS1, RAP2C, YWHAZ

Column: fgene-11-627459.nxml--Name_2
Genes (5): CFL2, JAK2, MYH9, RAP2C, YWHAZ
